Gene lists read by software from the paper's tables and supplementary files (Rummagene). Names were converted to human gene symbols, whatever the organism studied; row order is not kept.

Genes (107): ADAMTS7, ADGRB2, ADGRD2, AFF3, AGAP2, AGAP4, ALDH16A1, ALPK2, ANKRD11, BAHCC1, BAZ1A, BPTF, BTAF1, CACNA1C, CACNB3, CAPN15, CARD6, CDON, CECR2, CELF2, CEP120, CEP164, CFHR1, CISH, CMIP, CNN1, DEAF1, DEPDC5, DIP2A, DOK1, DOK7, DOP1B, EMC1, EME2, FAT1, FCRL6, FOXD2, FPGS, GABRA4, GCNA, GCNT3, GIPC3, GNL2, GPRASP2, GPRIN2, GTF2A1, HAPLN4, HDAC7, HEPH, HMCN2, JMJD1C, KDM6A, KIAA1671, KIF5A, KMT2B, KMT2D, KMT5C, LAMA2, LAMA5, LATS2, LNPK, MACROH2A2, MAML2, MAP3K1, MARK3, MDC1, NAV1, NCAPD3, NKTR, NSMAF, PALLD, PAXX, PDE4DIP, PGLYRP1, PHACTR2, PHC1, PKD1L1, PLEKHA6, PPP1R12B, PTPRS, RCC1, RFX7, RPS6KC1, RXFP1, SAMD4B, SEPSECS, SH3GL1, SKIC3, SLC9A3, SPATA31C1, SPATA31E1, SPEG, SPINK2, SSH3, SYNPO2, TBCEL, TEPSIN, TNIK, TSC22D1, TTN, UBAP2L, UBE2E1, VMAC, ZBP1, ZC3H3, ZMYND8, ZSCAN5B
Column: media-1.pdf-0-Gene
Caption: patients. This approach identified 120 hits at the peptide level, representing 110 genes (see **Supplemental Table 1**)

Paper: PMC10312872
